Paper: PMC8657175
Gene lists read by software from the paper's tables and supplementary files (Rummagene). Names were converted to human gene symbols, whatever the organism studied; row order is not kept.

Column: cancers-13-06098.nxml--Subject
Caption: Master Mix kit. Primers of target genes used in the assay are presented in **Table 4**  RT-qPCR primersESR1SNAI1RELANME1PEBP1GAPDH
Genes (27): CD44 CD82 CDH1 ESR1 FOS FOXM1 GATA3 GSN HIF1A MAP2K3 MAP2K4 MAP2K6 MAP2K7 MAPK14 MTA3 NME1 NR5A2 PEBP1 RARA RELA RUNX2 SATB1 SNAI1 TFAP2C TGFB1 TNFSF10 YBX1

Column: cancers-13-06098.nxml--Object
Caption: Master Mix kit. Primers of target genes used in the assay are presented in **Table 4**  RT-qPCR primersESR1SNAI1RELANME1PEBP1GAPDH
Genes (24): AKAP12 BRMS1 CASP8 CD44 CD82 CDH1 CDH2 ESR1 FOS FOXM1 GATA3 HIF1A MAP2K3 MAP2K6 MAP2K7 MAPK14 MTA3 NME1 PEBP1 RUNX2 SNAI1 SPDEF TGFB1 YBX1

Column: cancers-13-06098.nxml--TF
Caption: Master Mix kit. Primers of target genes used in the assay are presented in **Table 4**  RT-qPCR primersESR1SNAI1RELANME1PEBP1GAPDH
Genes (11): ESR1 FOS FOXM1 GATA3 HIF1A NR5A2 RARA SPDEF TFAP2C YBX1 ZFX

Column: cancers-13-06098.nxml--Gene
Caption: Master Mix kit. Primers of target genes used in the assay are presented in **Table 4**  RT-qPCR primersESR1SNAI1RELANME1PEBP1GAPDH
Genes (6): ESR1 GAPDH NME1 PEBP1 RELA SNAI1
